Paper: PMC2865548
Source: Rummagene, which extracts columns of genes from supplementary tables. Genes are given as human symbols even where the study used another organism, and not in the table's order.

Column: pone.0010512.s001.xls-Blad1-Unnamed_5
Caption: compelled to manually curate the sequences. Accession numbers for all sequences are available in **Table S1**  List of accession numbers for all the sequences used in the phylogenetic analyzis.(1.53 MB XLS)  Click here for additional data file
Genes (110): PDYN, LPIN3, RIMS3, STMN3, BMP6, OPRK1, ST18, MATN3, XKR4, MYBL1, BMP8A, XKR8, MATN4, MYB, XKR9, BMP5, STMN4, NCOA1, STMN1, NKAIN2, MYOM3, SERINC2, LPIN2, KCNQ2, YTHDF2, NKAIN4, BMP7, DLGAP1, MYOM1, EPB41, OPRD1, GATA6, KCNQ4, MYOM2, YTHDF3, NPBWR1, LYN, TFAP2C, EYA2, PENK, LAMA5, PTPRM, EPB41L2, NPBWR2, KCNQ3, XKR7, PHACTR2, TFAP2B, RIMS2, SERINC3, TFAP2E, RGS20, L3MBTL3, EPB41L3, MATN1, SERINC1, PNOC, STMN2, GATA4, FYN, EYA4, RSPO2, NCOA3, LPIN1, EYA1, TFAP2A, RIMS4, GATA5, L3MBTL1, NCOA2, XKR6, NKAIN3, RIMS1, OPRL1, MYBL2, RSPO3, PHACTR3, HCK, SRC, MATN2, DLGAP3, L3MBTL4, MYT1, OPRM1, LAMA4, RGS19, FGR, PHACTR4, RSPO1, PHACTR1, EPB41L5, MYT1L, RGS17, PTPRK, PTPRT, DLGAP4, YTHDF1, EYA3, LAMA3, DLGAP2, EPB41L1, PTPRU, RSPO4, YES1, LCK, POMC, BMP8B, BLK, NKAIN1, KCNQ5
